Source: Rummagene, which extracts columns of genes from supplementary tables. Genes are given as human symbols even where the study used another organism, and not in the table's order.

Genes (7): CCL2 CCN4 E2F1 HMGB1 NR3C2 PIAS3 TLR4
Column: cells-12-01749.pdf-4-Unnamed_2

Paper: PMC10340706
